Gene lists read by software from the paper's tables and supplementary files (Rummagene). Names were converted to human gene symbols, whatever the organism studied; row order is not kept.

Genes (5): CD19 CD38 EPCAM ERBB2 LMAN1
Column: onci-3-e28147.nxml--Target
Caption: far, NK-92 cells have been efficiently transduced with a number of different CAR-coding constructs (**Table 2**)  Table 2. CAR-coding genes transfected/transduced so far into natural killer cellsCD19CD20CD38ERBB2GD2EPCAMEBNA3CCS1LMAN1

Paper: PMC4203506
